Source: Rummagene, which extracts columns of genes from supplementary tables. Genes are given as human symbols even where the study used another organism, and not in the table's order.

Genes (66): A1BG ABHD14B AFM AGT AHSG ALB AMBP APOA1 APOA2 APOA4 ARSF AZGP1 C3 C9 CA1 CHGA CP CTSC CTSD CTSZ DPEP1 DPP7 DSC2 EGF ENDOD1 FCN2 FTH1 FTL GAS6 GC GDF15 GM2A GP1BA GPX3 GSN GUCA2A HP HPX HSPG2 KLK1 LCN1 LRG1 LRRC15 LTBP1 LYVE1 MSLN OMD ORM2 PAPPA2 PI16 PIP PLAU RBP4 RNASET2 SERPINA1 SERPINA3 SERPINA6 SERPINC1 SERPIND1 SERPINF1 SOD1 SPINK5 TF TFF1 VCAM1 XPNPEP2
Column: v1.xml-Table_1-Gere

Paper: PMC6736530
